Paper: PMC4503736
Gene lists read by software from the paper's tables and supplementary files (Rummagene). Names were converted to human gene symbols, whatever the organism studied; row order is not kept.

Column: pone.0132992.s010.docx-0-Gene
Caption: performed for each sample. The primers used for gene expression analysis are listed in **S1 Table**  Primers used for real-time reverse transcription PCR analysis.(DOCX)  Click here for additional data file
Genes (44): ABCB1, ABCB11, ABCC2, ABCC3, AFP, AHR, ALB, CYP1A1, CYP1A2, CYP1B1, CYP2B6, CYP2C19, CYP2C9, CYP2D6, CYP2E1, CYP3A4, CYP7A1, DNMT1, DNMT3A, DNMT3B, GAPDH, GSTA1, GSTM1, GSTP1, HDAC1, HDAC2, HDAC3, HNF4A, KLF4, NFE2L2, NR1I2, NR1I3, POU5F1, SERPINA1, SIRT1, SIRT2, SIRT3, SLC22A1, SOX2, SULT1A1, TERT, UGT1A1, UGT1A6, UGT2B7

Column: pone.0132992.s011.docx-0-Gene
Caption: at 72°C for 10 minutes. The primer sequences used for PCR are listed in **S2 Table**  Primers used for bisulfite sequencing.(DOCX)  Click here for additional data file
Genes (7): CYP1A1, CYP1A2, CYP1B1, CYP2D6, CYP2E1, NANOG, POU5F1

Column: pone.0132992.s012.docx-0-Gene
Caption: were performed for each sample. The primer sequences used for PCR are listed in **S3 Table**  Primers used for chromatin immunoprecipitation.(DOCX)  Click here for additional data file
Genes (5): CYP1A1, CYP1A2, CYP1B1, CYP2D6, CYP2E1
